Source: Rummagene, which extracts columns of genes from supplementary tables. Genes are given as human symbols even where the study used another organism, and not in the table's order.

Genes (1177): FSD1, CAPN13, IZUMO1, TMEM51, SACK1G, KCNK9, SOX4, SLC17A9, ABHD12B, KRT37, FGF20, NIPAL4, MAB21L2, HOXD10, OR2H1, JAM2, FST, EMILIN3, LECT2, FAT2, CLDN1, IGF2BP1, COL25A1, PID1, P2RX6, ASB9, GLI3, DMRT2, MAPK15, GRXCR2, ARHGDIG, CDH23, LHX8, CREB3L1, TSPAN8, WNT10A, EDARADD, EML1, EN2, CMTM3, BMP2, PDIA5, EMB, SHH, OR1Q1, SRL, YAP1, DAPL1, RPA4, TSPAN2, RAPSN, WDR38, SHROOM2, USH1G, TG, MMP2, NPBWR1, LGI2, CLIC3, ADRA1A, ROBO2, SLC7A2, KCNJ5, CEND1, GJA3, FOXI3, NECAB1, LEFTY2, GRIN2A, GSG1L, GAB1, ABCC12, PHGDH, TP53TG3, ENAM, OTOP2, CACNA2D4, NPHS1, CA12, STH, TRIM49B, MAGEC1, ZMAT3, BLCAP, CRYGD, P2RY1, PRAMEF1, LBX1, RGS16, IL12RB2, MTMR11, NIM1K, C11orf87, MPPED1, APCDD1L, SIK1, CABP1, PRSS56, IMPG2, CYP19A1, OR4M1, ARL4C, PTPRQ, TRPS1, NWD2, TMC2, CCDC169, PRSS33, GDNF, GLIPR2, SLC5A10, OR9G1, PDE4B, PRRX2, MMP7, SPX, PHYHD1, EVX1, HHIP, RASIP1, PABPC1, FGF8, ARHGAP36, UPK3A, BPIFB3, CPNE7, HIF3A, CCDC172, EPHB1, TNC, ALPP, TLE4, SGCD, PPP1R3A, VWA1, PRPH, GRIP2, GALNT12, TNFRSF11B, OR12D2, MAGEC3, FGFBP1, ITPRIP, MTNR1B, DHRS4, POU4F1, SLCO4C1, PLEKHH2, ARSH, SCUBE1, NDST4, DCLK3, SALL3, TTLL10, TCF7L1, CYB5R2, PGM5, SMPX, MN1, RPS14, SYNGR4, TMPRSS6, SYT6, MYO7A, ADGRG2, MNX1, NPNT, PDZRN3, TRIM48, AKAP6, SLC4A11, RTN4RL1, HMGCLL1, MOS, TLX3, PAX7, MDFI, PLEKHG6, GAMT, IGF2BP3, SPEG, INHBE, GRHL2, KRT222, ARHGAP15, TMBIM6, HS3ST3A1, PRDM1, PGA5, DCAF12L1, CLCF1, ECEL1, EVC2, RFX2, PTHLH, RPL30, EMX2, ARSI, A4GALT, ADRB1, COBL, LUZP4, TGIF2, RFPL4B, PF4V1, FZD10, SIPA1L2, HSF5, HHLA1, RIN1, AHNAK, HOXD4, CCIN, TRABD2A, SYCP1, FGB, SERPINF1, C3orf80, FOXA3, PLEKHA4, COL19A1, EXOC3L1, RTP5, ITGA2B, TFPI2, PPM1H, FGFRL1, C1QL1, VWDE, CDH18, NPY2R, OBP2A, FIGN, FBXL7, UTS2R, HOXD9, NKD1, NRG3, MMP9, PGA3, FGF5, RASSF9, CLDN19, FKBP10, SH3GL3, TMEM132B, FAM151A, JPH1, TNP1, MROH9, SRGAP1, EPHA7, RASL11B, SCN5A, ANGPTL2, PDE3A, DKK2, ABCC4, EIF4E1B, FAM181A, SLC5A7, GPR12, SLC1A3, ZNF280A, DLX3, LGR5, MYOM3, PHLDB2, NTN5, ZNF705A, PTGER2, ODAD2, CDH7, OR2W1, SLAMF9, CCDC8, TSPAN18, TCF7L2, CLIC1, PNPLA5, TP53I13, EVX2, MYBPH, KHDC3L, PRDM6, RBP4, EFCC1, COL23A1, SNTG2, NEUROD2, MICAL1, NOTUM, ONECUT1, EDA, TH, CHL1, OR13C3, ESRRG, NKX2-8, S100A2, RAB38, TMEM123, MEIOC, POU5F1B, DDX31, CRLF2, LDHB, TNMD, CNFN, GRIN3A, SLC5A12, LAPTM4B, VCX, GYS2, TRPC5, CCER2, PDE1A, MYL10, GLDC, TMPRSS3, NBPF26, PPP1R17, YPEL2, PAWR, PLPP3, RPLP0, GPC4, ASTN2, CRB2, OLIG3, PYGL, ANKRD65, RSPO3, NKX6-1, FOXA1, PRAMEF2, MAFA, BDH2, CAV3, LAMP5, PYDC1, NBPF14, TWIST2, IL15RA, TFAP2A, CDKN1C, KCNJ3, NHLH1, XCL2, KRT9, RFPL4AL1, ADGRG4, SPATC1L, NEK7, REDIC1, LHX9, NOTCH2, PDPN, SPSB4, SLC25A21, ADAMTS19, SHOX2, PCNT, FOXO6, KLRD1, LHX5, NKX2-4, EVC, STC2, NOTCH1, ARSJ, TNNT1, GABRE, MOCOS, DAPK2, PACSIN3, KRT83, ATP8A1, ST6GALNAC3, DMRTA1, KRT3, ADAMTS12, CRB1, SEMA6A, TRIM43B, TMEM184A, CHGB, DKK4, MYL7, HBG2, LRP4, SLC26A7, C8orf88, C1orf232, CDX2, TSHB, KAZN, ADAMTS14, CYP26A1, PLG, STK26, PTPRH, PLK5, FZD7, MET, ARHGAP18, TNNT2, ATAD3C, CFAP144, DLX1, LMO3, KIRREL2, FAM20C, NPPC, ASPDH, ZBTB18, ITGA7, RAB26, LRRTM1, PCDH9, COL15A1, PMP22, TOP1MT, CHRD, EVA1A, LRRC18, GRIK3, SYK, EYA1, GSTT2B, GSC, OR13C2, LAD1, HOXB13, FOXI2, C6orf118, DCT, ZNF716, DNTT, POU3F4, RXFP3, CARD10, TMEM169, SLC6A4, KLHL13, LPO, BDH1, EN1, CDK5R1, MYO7B, XIRP1, CHST11, DSG2, CSMD3, MS4A6E, DYRK3, CHN2, KLHL4, MYH8, PCSK2, DPEP3, CBLN2, RALYL, SHISA2, FOXA2, VASH2, KCNA1, SOX13, NFKB2, RPH3A, DPP10, CCBE1, CLYBL, ADAMTS20, RPL5, KRTAP5-5, ADAM7, TNFAIP8, FMO4, PCSK1, OPRM1, THRB, PAPPA, AKAP4, PDCD1, DMKN, GPR78, AWAT2, SSX1, DGKI, HTR2C, MAGEA10, ADAMTS6, ABCD2, GDF7, MRAP2, PBX1, PRUNE2, PTGS1, SNCAIP, DACH2, GSTT2, CCDC141, POSTN, TNFRSF19, SACK1B, LRIT2, HS3ST3B1, OR51I2, PRAMEF15, DOCK1, BOLL, HTR5A, SLFN13, TRIM49, IFITM10, HMGA2, INSC, PRELID2, ROBO1, NAV2, ADGRG5, OC90, SSTR4, PCGF5, ZNF679, GPC6, HOXD11, TRIM49C, ATP2B4, LARGE2, CPN1, A1BG, KCNG1, GABRA2, QPRT, TFAP2D, NRIP2, ELF5, DLX4, C6orf15, FAM9A, SLCO1B1, SEMA3D, VTCN1, RHBDF2, MYLK2, TNNC1, GULP1, KIF19, TAF4B, GOLGA6L2, LCNL1, CDK15, GRIK2, UNC5D, ROR1, SLC25A37, GABRA5, LACTBL1, NDP, SCARA5, PCDH10, CYP2W1, GNG3, CHRNA5, EPHB4, NPW, SLC39A4, ADGRL2, MDFIC, LHCGR, FOXB1, MYOCD, CCL7, SMIM10, TGFB2, CYP4F12, C22orf31, CYYR1, LEF1, QRFPR, TRPM1, RASEF, FZD8, TPO, BMP5, PAH, HLX, OR14A16, SLC10A4, MYT1L, FGFR2, TLCD2, OR51B4, MORC1, TBX18, GRIA2, ACTA1, MYO3A, PMAIP1, PRAMEF17, KNG1, VSTM4, RND2, RBM24, TAMALIN, IFT57, HES2, RPL3L, BCL2L12, NNAT, EXPH5, TENM4, CLDN4, GRIA4, ASIC2, ISL1, RPGRIP1, NPR3, PCSK9, ZC3H12A, MC5R, ANGPTL1, KRT14, CLCNKA, GFPT2, DOCK10, MEPE, ATOH1, PRSS21, ILDR2, B3GNT9, GNG11, FOXL2, GALNT13, RAX, KIAA0319, ZNF99, EBF2, FOXL2NB, KCNIP4, SMAD3, TSLP, STOML3, WIF1, PPP2R2C, PSAT1, MT1H, HAND2, TMEM82, VIM, ASCL5, OR2AT4, CALCRL, DACH1, EPPK1, MSR1, PBX3, CHRND, GLRA2, PRR35, IL27, TMTC2, NEFM, ISL2, DGKB, FSTL4, MSTN, LMX1A, SHC1, CLDN34, APOBEC4, PRPS1L1, RAPGEF5, DLX5, ACKR3, MYZAP, WNT3, SSTR1, SHD, PRAMEF20, FLNC, LHX1, DSCAM, CLEC2L, CPNE6, MTHFD2, RINL, S100A16, STC1, TPD52, CXCR4, KANK4, CRLF1, SULT1E1, POU6F2, VWA3B, MFAP4, TMEM144, CCDC102A, COLGALT2, DRGX, SACK1H, RASGRP2, LRRC38, HOXC13, NAT16, C10orf53, FGF10, SELENBP1, ABLIM2, ANKS1B, LYPD6B, ADGRD2, S100A5, SFRP1, MYRF, WDR72, FOXJ1, XDH, RSPO1, RRAD, POU3F2, ROR2, MYC, KRT19, HBG1, CSMD1, FERMT1, CABP2, GPC3, SIX5, SPMAP2, COL21A1, VSTM2L, CCDC152, OTOG, LIN28A, OR2M3, PRODH2, DDR2, PLXND1, GALP, NBPF4, ENTPD2, FREM2, NTN1, MOGAT1, TPPP3, PDE1C, RD3, NEFL, PRLR, PITX2, TBX21, PTPN13, NTF4, MC4R, CA4, MMEL1, RNF43, FLRT2, HFE, CSAG3, GARIN6, SLCO6A1, GREB1L, WNT9A, RIT2, ADGRG1, USP43, HCAR1, NFATC4, GGT6, DCBLD2, ANKRD35, GRID1, SPATA31E1, TOM1L1, TBX3, HOXD8, KL, COL4A6, RGL1, KCNK12, ENC1, CD82, TBL1Y, HCAR3, GATA4, ABHD15, TTC9B, IGSF11, GLP1R, ASCL1, NPM1, PNOC, WNT6, DMBX1, RPS7, CNTN2, CPNE4, SLITRK1, SIAH3, ST8SIA5, DKK1, RUNX3, POU3F1, RGR, CSRP2, PSTPIP2, KRT8, THBD, CTCFL, WFDC12, VWCE, PLTP, RPE65, PRAMEF19, SCEL, ALCAM, OPTC, BOC, SERPINH1, GAS1, ALK, ADGRV1, NKAIN4, NTRK1, COLEC12, KRT17, RPTN, B3GAT1, AKAIN1, FUT1, AQP5, GALR1, PLXNA2, NGFR, RUNX2, CCDC3, SEMA3E, ATP2A3, CNGA2, PPP3R2, LIPA, NPVF, OR1F1, ART3, SLC17A8, PAM, TSPO, TNNT3, OR56A1, AARD, EFNA4, EOMES, COL4A5, GLI2, LHX6, ADCY8, MEOX2, LMO1, PRAMEF7, TPBGL, TMT1B, SP5, DHRS4L2, CARMIL3, ZFP36L1, TMEM132C, TRPC3, SPHK1, MSN, HOXD13, GDF2, CFTR, UNC5C, SYNJ2, PAX3, TGM3, HTR3A, MAB21L1, DNAH9, PALMD, CMTM5, CASP7, KIAA1210, IGSF9, HTR6, KCNU1, PPFIBP1, ZFPM2, SLC30A3, PPM1N, TAC3, DMRT3, NHLRC4, GUCA2A, CYTL1, NR2F1, LRIG3, SIX1, ASIC4, MME, GCGR, HSPB3, TMEM278, PDE11A, WNT16, JPH4, CSH2, IRX1, ADAM19, MAGEA12, KCNA5, SLC14A1, KRT31, GOLIM4, ELFN1, GCK, TMEFF2, HS3ST5, PTPRT, FYCO1, CRHR1, IRAK3, DIRAS3, DYNC2I1, TIGAR, GAL, PYY, SFRP5, DISP3, WNT11, CCL14, RND1, PTPN5, ABO, BARHL1, SLC24A2, GK2, GLI1, SERTAD4, THSD4, AHRR, MAGEA6, B3GLCT, CNTNAP2, ALDH1A3, TFAP2C, SUCLG2, NKX3-2, IL18R1, PDIA2, GABRG3, ACHE, NID2, RPS6, PRAP1, SLC24A4, OR11A1, SLC44A3, ZNRF4, CTTNBP2, ABLIM3, CLIC6, TNFRSF18, PLA2G1B, WIPF3, TEX15, SERPINF2, KLK4, SYBU, PRIMA1, NXPH1, TRIP6, XCL1, ANKRD30B, ADAMTSL1, SH3RF2, TMEM132E, DMRT1, PDE6A, UGT8, ADRB3, CNGA3, DCAF12L2, GABRG1, KRTAP3-2, RSPO2, MYOT, FAM43A, PRKD1, SOSTDC1, SLC35D3, PLA2G4D, CIMAP3, DLL3, NFATC1, GALNT14, PDLIM3, TMEM45A, LILRB5, FEZF1, LRRC7, MYOG, KCNQ3, ACSS1, TRDN, SPTLC3, RPS18, CREB3L2, TAL1, RFTN2, FGF18, PLA2G3, TBX5, PCK2, ARHGAP6, LOXL1, AGXT, FGF19, PSAPL1, FIBCD1, JSRP1, MPP3, ST18, TGFB1I1, ERF, SATB2, MAGEB1, RBMS3, OPRD1, PDZRN4, PLS3, GAD2, BDKRB1, NDST3, SULF1, DEFA5, BSX, SORCS1, SDC2, GDPD4, IRX6, ATP6V1G3, MAP7D3, OR13C5, KCNH5, LPAR3, ZAR1, OCA2, SIX6, SOX3, NDNF, POU3F3, GBX2, PITX1, TNFRSF9, GSG1, DES, DYNC1I1, FAXDC2, FOXD3, NKX2-2, PHKA1, KIF26A, PAX2, GRM1, AGTR1, LGALS1, METRN, MMD2, TRIML2, MCF2L2, CHRNA1, CPB1, CACNG5, TMEM244, GRM8, PROM1, PRAMEF8, EMILIN1, SOX2, AMHR2, FAP, EPHA2, HMX3, PCDH18, CES1, LYVE1, DIAPH2, KIR2DL4, SYT8, RSPO4, CNTN3, HSD17B14, DRAXIN, NTS, MEIS1, EFCAB5, ASIC5, BCHE, SHROOM3, CDHR1, MARVELD1, SLC6A3, DRD5, LRRK1, CPAMD8, BAIAP3, LGALS7, APOL4, PIRT, MTNR1A, AJUBA, LHX3, ESRRB, OTX1, TMEM176A, ERICH2, FOXP4, SCG5, PDGFD, ZNF804A, SPANXD, ZNF804B, ESPNL, ESYT2, PDLIM1, KCNJ12, RPL22L1, CALCB, COL5A1, SPHKAP, RGS7BP, OSR2, GAD1, DPYSL4, CCL8, NOTO, SYT1, SLC13A5, KCNT2, DGKK, SNX7, MSX2, TMEM114, PRAMEF14, PDGFRA, DHCR24, EBF1, C8orf34, ID1, GARIN5B, MYLK3, PTGER3, SPINK5, CYP39A1, TMEM35A, CCND1, RPL7, L3MBTL4, MYO3B, PAX9, FZD9, NPS, NRCAM, LRTM1, SLITRK6, CALN1, GPR63, MYBPHL, NR2E1, ITLN2
Column: vdaf194_suppl_supplementary_tables_3.xlsx-DE_genes_Gr4_vs_other-HGNC_ID

Genes (290): STK32B, TBX18, PDE2A, ESRRG, DMRTA1, JPH4, ANKRD6, CES4A, EMILIN3, GLI1, GCNT2, NFATC1, FLRT2, EYA1, YPEL2, CPNE4, HTRA3, TCF7L1, PDLIM3, VTCN1, DRC11, CCDC8, LRRC38, TSPAN18, GRIP2, SNTG2, LMX1A, OR2AT4, IGSF21, IGFBP5, CLEC2L, LECT2, GPR63, PITX2, MYT1L, MDFIC, KLF17, THSD4, CXCL14, GLP1R, NRN1, FLNC, TGFB1I1, NKAIN4, DNTT, TLX3, GLDC, KCNK5, CLDN1, INHBE, TRPS1, BOC, GASK1B, ZFP36L1, DES, WNT5A, EPHA8, KCNJ2, HS3ST3A1, ADAMTS12, A4GALT, CA4, DLX1, ODAD2, TWIST2, GPR78, RFTN2, SMAD3, PAPPA2, TGIF2, SIX6, GLI2, PIANP, RUNX3, NTN1, VSTM4, PLPPR4, ZNF679, CXCR4, UNC5C, SHISA9, SGK1, FIGNL2, GPRC5C, VGLL3, SOX9, GPR88, PRDM16, SFRP4, SV2C, CHGB, INPPL1, PRRT4, BCHE, CACNA2D1, MYO7B, SH3GL3, EPHB4, SMIM21, FRZB, SOX2, SATB2, GRID1, SPAG6, KL, FOXL2NB, FZD5, GRAMD1B, PHLDA1, PDGFRA, TPO, BDH2, FBN3, FOXD2, EMX1, MC5R, PBX3, SEMA6A, KCNJ12, USH1G, SCUBE1, COL3A1, RPGRIP1, PROKR2, MDFI, FGF13, PNMA8B, SALL1, SCN7A, RTP5, SLC6A11, YAP1, ZNF516, ATOH1, KRT222, PRIMA1, GABRG2, NGFR, RREB1, TBR1, RGS9, ISLR, SMIM24, FAT1, HPCA, CREB5, BLACAT1, GRIA4, DOCK5, TMEM131L, COL14A1, LIN28B, MYH7, ATP2A3, DOK6, ANGPTL2, SPX, TES, FSD1, PEX5L, CHST1, PALM, EMILIN1, PTGIS, IGFBP2, CHN2, ABCC12, KCNA5, DRGX, TMEM132B, FOXG1, PMAIP1, CHRM3, SLC4A11, OTX2, ROBO2, CYYR1, PMP22, GNG3, LEMD1, SIK1, ASCL1, LINGO2, SCG5, SYT6, IGF2, NEUROG1, NBPF26, SLC24A4, MYCN, GABRQ, ASTN2, APOD, FOXL2, SOX3, NOTCH1, ASS1, CRYGD, PLEKHA4, BARHL1, DLX2, SLC25A48, TLE4, DHCR24, GCK, PRSS12, PTGER2, IRX1, H2AJ, ADAMTS14, KLK4, KHDRBS2, EVC2, UNC5D, PPP1R17, BTBD17, C1QL1, CYBRD1, HTR1A, ALX1, DCHS2, ERBB4, COL11A1, CADPS, GBX2, F3, NDP, SELENOP, CRLF1, ERF, LHX4, FKBP10, PCYT1B, CCND1, NOTCH2, CRB1, WNT9A, DISP3, EOMES, TMEM144, PDPN, LAMC3, SYT7, COL6A2, CABP1, GCGR, ZDHHC22, DRAXIN, GRIK3, FBLN5, ALX4, ATP2B3, PHGDH, HHIP, GPR12, FZD2, BSX, PRL, TAMALIN, TIGAR, CAMKV, KCNB2, ADAMTS6, POU3F2, NEUROD2, SCN5A, PLPPR3, CPZ, EDNRB, COL12A1, POU3F3, PDGFA, PRELP, ADGRD2, SHROOM2, SDK1, SGCA, ELFN2, HCAR1, VASH2, PALM3, GPC4, GFRA1, NTF3, PYGM, NIM1K, FGFRL1, GLI3, TGFB2, PIRT
Column: vdaf194_suppl_supplementary_tables_6.xlsx-SHH_corr_C1-idents_x

Genes (279): LEMD1, DLX2, ANKRD6, SMIM21, PTGIS, GRIA4, UNC5C, BOC, HPCA, PLPPR4, CYYR1, SIK1, FOXG1, STK32B, OTX2, FLNC, PYGM, PHGDH, VSTM4, SGK1, ASCL1, MC5R, SV2C, GPR63, MYCN, GPC4, DHCR24, WNT5A, PRL, COL3A1, NTF3, RTP5, GPR78, TGFB1I1, ELFN2, GRAMD1B, CHST1, TSPAN18, CPNE4, SALL1, VGLL3, CFAP300, DCHS2, GCNT2, SGCA, INHBE, TMEM132B, TWIST2, EPHA8, CRLF1, CPZ, KCNK5, TAMALIN, LINGO2, TIGAR, NOTCH2, MDFI, FKBP10, FGF13, CHGB, ZNF516, PALM3, DLX1, UNC5D, NEUROD2, CXCL14, EMILIN1, PNMA3, GPR88, TRPS1, SLC4A11, MYO7B, FZD1, FLRT2, EVC2, GLI1, NRN1, PALM, GRIP2, CCND1, IGFBP5, TMEM144, RFTN2, RGS9, CACNA2D1, GLI3, PPP1R17, NGFR, PLEKHA4, NDP, FGFRL1, IGFBP2, MYH7, SELENOP, PDGFA, SDK1, BCHE, EDNRB, TLE4, TMEM131L, DISP3, LMX1A, POU3F2, ADGRD2, SLC24A4, ZFP36L1, COL11A1, ROBO2, TBR1, SCG5, SOX3, NOTCH1, EPHB4, WNT9A, GBX2, GLP1R, BARHL1, TES, ABCC12, ANGPTL2, FZD5, CLDN1, LIN28B, NEUROG1, ESRRG, BTBD17, EOMES, SOX2, GRIK3, GCK, CHRM3, SHISA9, GABRQ, INPPL1, FOXL2, TLX3, NIM1K, KLF17, H2AJ, GASK1B, FOXD2, BMP5, DOK6, SMIM24, DES, ATP2A3, ALX4, GPRC5C, GPR12, CCDC8, SCN5A, ASS1, SYT7, YPEL2, IRX1, FRZB, FAT1, NBPF26, DRC11, RREB1, SLC6A11, PROKR2, PRSS12, C10orf105, GNG3, BDH2, THSD4, TCF7L1, RUNX3, ATP2B3, FOXL2NB, SYT6, PDGFRA, HTRA3, PRIMA1, GFRA1, POU3F3, GLI2, SCN7A, EYA1, ADAMTS6, A4GALT, DOCK5, EMX1, PBX3, ALX1, ADAMTS14, ERF, PCYT1B, ASTN2, GABRG2, GCGR, SPAG6, CDH23, ZDHHC22, PRDM16, KRT222, TGFB2, PRELP, ISLR, COL6A2, DNTT, SLC25A48, SMAD3, HHIP, CAMKV, PDLIM3, CA4, PAPPA2, GRID1, PRRT4, DMRTA1, VTCN1, CRB1, FIGNL2, YAP1, CRYGD, IGSF21, PHLDA1, PITX2, DRAXIN, OR2AT4, PMAIP1, PNMA8B, SATB2, EMILIN3, KCNJ12, SFRP4, FZD2, HS3ST3A1, NFATC1, SHROOM2, BLACAT1, IGF2, ERBB4, PLPPR3, GLDC, VASH2, NKAIN4, PDE2A, KHDRBS2, ODAD2, NTN1, SPX, SCUBE1, MYT1L, LAMC3, TBX18, CXCR4, CHN2, LECT2, CYBRD1, TPO, SEMA6A, CLEC2L, CREB5, SIX6, PDPN, ATOH1, CES4A, MDFIC, COL12A1, RPGRIP1, LRRC38, CADPS, FSD1, ADAMTS12, LHX4, COL14A1, FBN3, PEX5L, TGIF2, SNTG2, DRGX, HTR1A, KCNB2, APOD, KCNJ2, PIRT
Column: vdaf194_suppl_supplementary_tables_6.xlsx-SHH_corr_C1-idents_y

Genes (367): CACNG5, ENPP6, FAM131C, TSHZ3, FGF17, EVPL, SLC27A6, DOCK8, ENAM, SORCS2, CDH12, JHY, CACNA2D4, CREB3L1, PSTPIP2, VWC2L, EN2, CSMD3, CELF5, BCO1, RAX2, TRPM3, GPRIN2, DPYSL5, PCDH10, FAM180A, RD3, RNF112, SLITRK1, CYP2W1, GLB1L3, PCK2, TSPAN2, HKDC1, TGFBR3, GABRA5, SLC34A2, MYC, LHX3, VIPR2, OC90, KIRREL2, CPNE6, TDRD15, LONRF2, CCKAR, NKAIN3, RCAN3, XDH, DTX1, CNPY1, POU5F1B, IMPG1, DAPK2, MAP7, AQP5, CALB1, ABCG4, IER3, AFF3, LRP2, TESC, SEC14L5, MUC8, PLSCR2, OAS3, ABCA4, TACR3, CDKN2A, TNFSF14, PDE6G, FREM1, EGFR, GULP1, RHO, CYP26A1, FOXO6, CYP19A1, CAMK2N1, ROBO3, FYB2, RTN4RL1, SSX4, PCARE, GRK1, TMCC3, CFAP144, ACTA1, IQANK1, NAT16, OR2W3, RP1, CACNA1S, NPHS1, PPP2R2B, SLC6A20, SRCIN1, NEFM, PRKCB, CNTN3, OR2T8, LRRC15, PDE6A, ASPG, LDLRAP1, ELAVL4, DDX60L, FGF11, CFAP74, LAPTM4B, KLHL1, GFRA2, PNPLA3, PDE6H, ARHGAP18, INSM1, VWA3B, LHX9, PROM1, HLX, TAL2, PSAPL1, RPRM, RBM20, MUC16, GLIPR2, HPGD, CHRD, PCSK2, TDRD9, NXPH4, SAG, TULP1, ABCA7, PMEL, CCDC141, FUT3, RNF152, EPHA2, TEK, RS1, CCDC60, CNGA1, VSTM2L, OR8B3, SLC6A17, RHBG, CLC, ENPP2, WNT6, SAMD11, FABP7, CLDN19, GPR61, GSG1, APCDD1, LRRC2, PPP1R1A, ARHGDIG, SLC1A7, NKX3-2, CAV3, NPTX2, IQGAP2, NOVA2, TLL2, SCNN1G, EGLN3, AKR1C1, TRPM1, TMEM176B, WFIKKN2, OR8G5, ST6GAL2, TLX2, ZNF521, GUCA1C, MYL4, LOXL4, HCN2, GSTT2, SYT4, CA12, SACK1H, RAX, USP2, FKBP5, PCDH15, BSPRY, SLC2A14, MATK, MPP4, DLGAP2, AIPL1, MOCOS, BTC, PRICKLE2, SLC39A4, NNAT, TMEM244, POU4F1, BCL11B, CD70, CDH1, EYS, C3, NKD2, CTSV, PHACTR3, UBASH3B, ISL2, ANKRD18A, GNG2, TFPI2, SEMA3F, PALMD, PKHD1, ATP6V0D2, NTRK3, RAPGEF5, ABLIM1, ODAM, MAPT, SLCO1B1, OAS1, TRIM58, CLMN, ABCC6, APCDD1L, PCOLCE2, LYPD2, GSG1L, FREM2, NPW, MC4R, PTPN13, FGF9, GABRR3, FUT9, LMO1, KCNH6, SHD, KIAA0319, LEFTY2, IRX6, ASIC4, BPIFB4, RBP3, STMN2, DLL1, ADTRP, NIPAL1, SPOCK2, CASZ1, MAGEA12, IGFBPL1, DOK5, LOC105370092, NEFL, CDH4, TMEM176A, C7, EDN2, COBL, STON2, DMBX1, PITX1, CDH8, TCEAL2, SLC22A16, LMAN1L, TRPC7, GFI1, CHL1, L1TD1, CNGB3, GREM1, HOXA13, RGS9BP, ANO2, RASGEF1C, TMEM35A, MCF2L2, FAM131B, DMD, PDIA2, TERT, SLC7A3, AK7, LYPD1, DISC1, NXNL1, PDC, ELFN1, ENHO, RASAL1, GNGT1, TRIP10, MN1, MAPK15, GPR26, EML1, SLC13A4, IGF1, SCNN1B, TAFA5, RIMBP2, SPOCD1, CABP2, SLFN13, KSR2, DCT, ELAVL3, CPLX4, WWC1, PCDH9, PRDM12, AANAT, CSRP2, CPNE7, FIGN, TSPEAR, SH3GL2, C1QL4, GRID2IP, TTR, LIPA, TPBGL, RND1, GNB3, RAB11FIP1, IMPG2, SACK1B, NALCN, ZFPM2, B3GLCT, KCNK2, PYY, TBX21, CRX, MSX1, MYO3A, USH2A, GSTT2B, TFAP2C, TTN, SLC26A7, SPINK5, RASGRF2, ZIC4, F2RL2, CLEC19A, NPR3, SSX4B, ART3, SLC4A8, SLCO1A2, NTN4, ZIC1, NTN3, ETV3L, ASB15, LRRC4B, DAND5, WNT3, CACNA1A, RIPPLY1
Column: vdaf194_suppl_supplementary_tables_6.xlsx-Gr3_corr_C1-idents_x

Genes (33): PDE1C, COL16A1, ANKRD30B, NID2, FOXP4, GDF7, CDH18, PDE4B, RBFOX1, NCAM2, RPH3A, PAPPA, SNCAIP, ABHD15, EBF1, GRM8, TMEM108, LHX1, KLF1, FZD8, KCNIP4, CECR2, MPPED1, SLC6A3, TNFRSF9, ZNF804A, RALYL, ESYT2, IGSF11, MPP3, DACH1, DLGAP1, ADGRV1
Column: vdaf194_suppl_supplementary_tables_6.xlsx-Gr4_corr_C1-idents_x

Genes (23): ATOH1, BSX, LMX1A, SLC6A11, LINGO2, SIX6, BOC, FOXG1, FZD5, ASS1, BARHL1, GLI2, KHDRBS2, SMAD3, CACNA2D1, PDLIM3, POU3F3, DMRTA1, KCNB2, DRAXIN, ABCC12, TCF7L1, CYYR1
Column: vdaf194_suppl_supplementary_tables_7.xlsx-Coincident_Correlations_SHH-MB-idents_x_x; vdaf194_suppl_supplementary_tables_7.xlsx-Coincident_Correlations_SHH-MB-idents_x_y

Genes (35): BSX, PDLIM3, HHIP, SLC6A11, SNTG2, ASS1, CYYR1, LINGO2, SYT7, ATP2A3, KCNB2, LMX1A, SMIM24, SHROOM2, GLI2, NTF3, TCF7L1, FZD5, SMAD3, GPC4, BARHL1, DMRTA1, ATOH1, TMEM144, ABCC12, GLI1, FOXG1, A4GALT, BOC, SIX6, OR2AT4, CACNA2D1, KHDRBS2, DRAXIN, POU3F3
Column: vdaf194_suppl_supplementary_tables_7.xlsx-PC_SHH-MB_Correlations-PC_genes_SHH-MB_Correlations

Genes (55): FREM1, HLX, TMEM244, ANO2, IGFBPL1, RCAN3, CELF5, PRDM12, LRP2, SLCO1B1, IRX6, PCSK2, TSHZ3, OR2W3, TRIM58, CFAP144, ZFPM2, TFPI2, FIGN, CACNA2D4, PDE6H, CACNA1A, LOC105370092, LMO1, PALMD, ABCC6, LMAN1L, TBX21, PSTPIP2, CACNG5, TRPM3, ELFN1, APCDD1L, PPP1R1A, PRICKLE2, SLITRK1, ZIC4, OR2T8, FAM131B, TSPEAR, CD70, SPINK5, PHACTR3, L1TD1, NOVA2, PCDH9, SLCO1A2, RGS9BP, SACK1H, XDH, DISC1, TDRD9, POU5F1B, LOXL4, NKAIN3
Column: vdaf194_suppl_supplementary_tables_7.xlsx-Coincident_Correlations_Gr3-MB-idents_x_x; vdaf194_suppl_supplementary_tables_7.xlsx-Coincident_Correlations_Gr3-MB-idents_x_y

Genes (85): XDH, PDE6G, ELFN1, TSHZ3, RASGEF1C, NKAIN3, AIPL1, ABCC6, IMPG1, SACK1H, CNGA1, GFRA2, MAP7, HLX, TNFSF14, IRX6, KLHL13, GRK1, TDRD15, PSTPIP2, EN2, USH2A, NEFM, RGS9BP, L1TD1, SLCO1B1, IGFBPL1, FAM131C, PDE6H, ENHO, CPLX4, PCDH9, SLCO1A2, RAX2, ARHGAP18, RP1, TMEM244, LMO1, CACNA1A, TBX21, DISC1, LOC105370092, FGF9, PRDM12, GABRR3, PCSK2, PHACTR3, CD70, CAMK2N1, FAM131B, TRIM58, CFAP144, APCDD1L, TFPI2, FIGN, PALMD, ZFPM2, ANO2, PRICKLE2, RCAN3, TDRD9, CACNG5, ZIC4, TSPEAR, CELF5, FREM1, AQP5, SLITRK1, NRXN2, LOXL4, RBP3, CACNA2D4, SAG, LRP2, LMAN1L, PPP1R1A, ABCA7, NOVA2, POU5F1B, ABO, OR2W3, OR2T8, TRPM3, SPINK5, GRID2IP
Column: vdaf194_suppl_supplementary_tables_7.xlsx-PC_Gr3-MB_Correlations-PC_genes_Gr3-MB_Correlations; vdaf194_suppl_supplementary_tables_7.xlsx-lncRNAs_Gr3-MB_Correlations-lncRNAs_Gr3-MB_Correlations

Genes (11): TMEM108, EBF1, DLGAP1, ZNF804A, NID2, ANKRD30B, SLC6A3, ESYT2, GRM8, GDF7, SNCAIP
Column: vdaf194_suppl_supplementary_tables_7.xlsx-Coincident_Correlations_Gr4-MB-idents_x_x; vdaf194_suppl_supplementary_tables_7.xlsx-Coincident_Correlations_Gr4-MB-idents_x_y; vdaf194_suppl_supplementary_tables_8.xlsx-Gr4_corr_C2-idents_x

Genes (13): TMEM108, ESYT2, FOXP4, GDF7, ANKRD30B, NID2, GRM8, DLGAP1, ZNF804A, SNCAIP, SLC6A3, EBF1, LHX1
Column: vdaf194_suppl_supplementary_tables_7.xlsx-PC_Gr4-MB_Correlations-PC_genes_Gr4-MB_Correlations

Genes (36): DRAXIN, KCNA5, EMX1, FGF13, DISP3, PDLIM3, PROKR2, GLI1, PTGER2, KHDRBS2, GLI2, BARHL1, SMAD3, POU3F3, ASS1, SATB2, CYYR1, KCNB2, ATOH1, GASK1B, FOXG1, HTR1A, BOC, SLC6A11, SIX6, SMIM21, TLE4, LINGO2, FZD5, ABCC12, DMRTA1, CACNA2D1, LMX1A, BSX, TCF7L1, SCN5A
Column: vdaf194_suppl_supplementary_tables_8.xlsx-SHH_corr_C2-idents_x

Genes (84): IRX6, PPP1R1A, SLCO1A2, DISC1, PRICKLE2, ABCG4, TFAP2C, MPP4, SACK1H, PALMD, CNGA1, PRKCB, NKAIN3, LMAN1L, TBX21, FREM1, MYC, ANO2, APCDD1L, RGS9BP, PCSK2, PHACTR3, CELF5, ZFPM2, SLITRK1, PCDH9, NOVA2, FIGN, LMO1, FGF11, TSPEAR, TDRD9, OR2T8, TFPI2, RCAN3, TRIM58, ELFN1, SLCO1B1, TSHZ3, EPHA2, PYY, KCNH6, GPRIN2, HLX, CACNA2D4, OR2W3, C1QL4, PLSCR2, SERINC2, TMEM244, ABCC6, TRIP10, L1TD1, XDH, KSR2, SCNN1G, ARHGAP18, GPR61, SPINK5, BCO1, LOXL4, GLIPR2, CACNA1A, CACNG5, LOC105370092, CLC, LHX9, CCKAR, CRX, PRDM12, PDE6H, MCF2L2, TRPM3, CD70, PSTPIP2, POU5F1B, LRRC4B, CFAP144, ZIC4, LRP2, FAM131B, DAND5, CYP19A1, IGFBPL1
Column: vdaf194_suppl_supplementary_tables_8.xlsx-Gr3_corr_C2-idents_x

Genes (24): BARHL1, INSM1, MLXIP, MYCL, L3MBTL4, JDP2, UBP1, ZHX3, TCF3, UNCX, LRRFIP2, ZNF440, DMRTA1, SATB1, FOXO6, MYCN, NR2F2, TFAP4, ZNF662, BNC1, ATOH1, CREB3L4, RARA, ZNF134
Column: vdaf194_suppl_supplementary_tables_9.xlsx-SHH_GRN-Ensembl_Gene_stable_ID_gene1; vdaf194_suppl_supplementary_tables_9.xlsx-SHH_GRN-Gene_name_gene1; vdaf194_suppl_supplementary_tables_9.xlsx-SHH_GRN-HGNC_ID_gene1

Genes (172): SFRP1, TTLL1, LRRFIP2, ARL4D, ITPKA, NDST3, CARMIL1, PKD1, ARHGEF7, SPNS2, NRIP2, SCML2, DNAJA4, SLC9A6, METAP1D, HSD11B2, IRAK3, ANGPTL2, MGP, PRLR, MCM5, GALE, SHROOM2, GDAP1L1, DCC, EXOC3L2, DUSP26, CSNK1E, ZFYVE26, ASIC3, DOC2B, TCERG1L, SATB1, ZNF662, MAP7, SLC2A14, CYYR1, ABCA9, PDLIM3, CRB2, ESR2, TECPR2, HACL2, GPR78, MAPK4, ALCAM, MC5R, ADAMTS14, NACC2, ZHX3, PGP, SYNJ2, MYOZ3, CRYGD, ABAT, ELN, SLC25A6, TRAF3, GPR68, SCN5A, GUCA2A, ZNF121, PLCL2, PRKCE, DMPK, ANKEF1, COQ8A, ATOH1, C1orf115, RARA, INSM1, TFAP4, NUAK2, CAMK2G, FAP, PMP2, PPP4R4, HNRNPUL1, CTXND1, SCN9A, NCKAP5L, MTAP, IGFBPL1, TNFRSF18, MLXIP, MIMS2, RASD1, SLC8A2, CRIP2, SYT7, WWC1, RCBTB2, NOS1AP, TTYH1, DMRTA1, SYNM, NEU2, GPR85, RPS6, PTPRK, CDK6, MTHFD1L, EBPL, FGFR3, PLCH1, USP3, PPP2R5D, TPD52, CREB3L4, PIP4K2C, SLC23A2, VPS37B, ITIH2, TCF3, CEMIP, GORASP1, YAP1, PITPNM2, CXCR4, DCAF16, RFTN2, ADCYAP1R1, C1orf226, SNPH, CLIP1, SULT1C4, RIT2, KIF26A, MRAP2, BNC1, NELL1, NTRK3, BTF3, RPL22, NOA1, RND2, MACF1, HIPK2, ATP2B3, UNCX, FANCE, GPX7, PLEKHG2, L3MBTL4, STX18, KIAA1210, SULT1A1, MAP4K2, PABPC5, GDF11, RELT, A4GALT, BARHL1, GAB1, COL10A1, PLXNA2, CCM2L, COL25A1, SLC25A22, RPS11, BOC, ADCYAP1, SBSPON, ENTREP1, SPHK1, PACSIN2, BRSK2, PRODH, CCER2, FOXO6, ZNF134, CDK8
Column: vdaf194_suppl_supplementary_tables_9.xlsx-SHH_GRN-idents_gene2

Genes (161): DMPK, STX18, RARA, TTLL1, INSM1, RFTN2, GPR68, BTF3, SULT1C4, GPR78, ZNF662, PLEKHG2, GPX7, NELL1, NCKAP5L, TECPR2, PIP4K2C, SPNS2, ANGPTL2, DUSP26, WWC1, YAP1, SATB1, SLC9A6, IRAK3, SCN9A, KIAA1210, CEMIP, DCC, NTRK3, PACSIN2, FAP, MC5R, SYNM, ABCA9, SLC23A2, GAB1, SNPH, PRODH, SLC8A2, CCER2, SLC25A22, ARL4D, L3MBTL4, PABPC5, ATOH1, TFAP4, SFRP1, TRAF3, ARHGEF7, SYNJ2, CRB2, MTHFD1L, FOXO6, NEU2, GUCA2A, ITIH2, MRAP2, NRIP2, ZNF121, CRIP2, UNCX, HIPK2, RCBTB2, USP3, BNC1, C1orf226, PDLIM3, MAP7, NACC2, SULT1A1, EBPL, CAMK2G, PRKCE, BOC, A4GALT, NUAK2, ADCYAP1, MCM5, RELT, IGFBPL1, MTAP, HACL2, RPS11, NOA1, GDF11, COL25A1, VPS37B, CLIP1, RND2, HSD11B2, CDK6, ASIC3, BARHL1, PGP, ADAMTS14, SPHK1, CYYR1, METAP1D, ZNF134, CCM2L, PKD1, COL10A1, ZFYVE26, PLCL2, RASD1, ZHX3, RIT2, MACF1, GDAP1L1, SCN5A, GORASP1, GALE, CRYGD, PLCH1, MAP4K2, ANKEF1, TPD52, ABAT, FGFR3, NDST3, MLXIP, SLC2A14, DCAF16, TNFRSF18, PLXNA2, KIF26A, LRRFIP2, EXOC3L2, CDK8, PPP2R5D, TCERG1L, RPL22, ADCYAP1R1, BRSK2, SCML2, RPS6, HNRNPUL1, DOC2B, ALCAM, CREB3L4, ELN, FANCE, DNAJA4, CXCR4, C1orf115, NOS1AP, ITPKA, MYOZ3, PITPNM2, MGP, PMP2, CSNK1E, DMRTA1, SHROOM2, PRLR, SLC25A6, TCF3, ATP2B3, MIMS2, ENTREP1
Column: vdaf194_suppl_supplementary_tables_9.xlsx-SHH_GRN-Ensembl_Gene_stable_ID_gene2

Genes (165): CYYR1, SCN5A, FAP, PIP4K2C, GUCA2A, SLC8A2, GDAP1L1, MIMS2, METAP1D, NRIP2, NACC2, DMRTA1, YAP1, HNRNPUL1, BARHL1, ATP2B3, RPS6, MAPK4, HACL2, NDST3, UNCX, SLC2A14, RFTN2, CCER2, ZNF134, EBPL, MCM5, CRB2, MYOZ3, SCN9A, SFRP1, NCKAP5L, VPS37B, CRIP2, PLEKHG2, IRAK3, RARA, ADAMTS14, ANGPTL2, NOA1, PRLR, ADCYAP1, KIAA1210, PPP4R4, ALCAM, PRKCE, TRAF3, NTRK3, PKD1, MC5R, WWC1, MACF1, CREB3L4, PACSIN2, TFAP4, SLC25A22, IGFBPL1, RPS11, GAB1, SYNJ2, TECPR2, SLC9A6, CLIP1, ARHGEF7, MLXIP, SULT1A1, PABPC5, CCM2L, PLXNA2, COL25A1, HSD11B2, ANKEF1, SNPH, TTLL1, SYNM, DMPK, SLC25A6, SPNS2, ATOH1, PTPRK, MGP, PPP2R5D, BRSK2, COL10A1, HIPK2, ADCYAP1R1, PDLIM3, CDK8, RIT2, ASIC3, SULT1C4, USP3, RASD1, CRYGD, DCC, BOC, CXCR4, DUSP26, SATB1, TCERG1L, PLCH1, ZFYVE26, CEMIP, CSNK1E, RND2, ENTREP1, PRODH, FANCE, MTAP, GALE, MAP7, FGFR3, SCML2, LRRFIP2, ZNF662, MRAP2, ABCA9, TPD52, GPX7, PITPNM2, BNC1, SLC23A2, ITPKA, GPR68, C1orf226, ABAT, STX18, TCF3, NEU2, RPL22, MAP4K2, MTHFD1L, DCAF16, GDF11, RCBTB2, GPR78, CDK6, C1orf115, PMP2, NUAK2, NELL1, PLCL2, DOC2B, A4GALT, EXOC3L2, KIF26A, SPHK1, PGP, SHROOM2, GORASP1, TTYH1, CAMK2G, BTF3, ZHX3, ITIH2, DNAJA4, TNFRSF18, INSM1, ELN, NOS1AP, FOXO6, RELT, L3MBTL4, ZNF121, ARL4D
Column: vdaf194_suppl_supplementary_tables_9.xlsx-SHH_GRN-Gene_name_gene2; vdaf194_suppl_supplementary_tables_9.xlsx-SHH_GRN-HGNC_ID_gene2

Genes (21): TGIF2, TEAD3, KLF16, DACH1, JAZF1, GLMP, ZXDC, ETV6, ZNF697, ZBTB8A, ZSCAN2, ZFTA, SMAD9, TCF7L2, LMX1A, EN2, ZNF384, POU4F3, ZNF628, CCDC88A, TOX
Column: vdaf194_suppl_supplementary_tables_9.xlsx-Gr4_GRN-HGNC_ID_gene1

Genes (128): POGZ, TDRKH, KLF16, DNPEP, DACH1, USP6NL, FAM168A, ACACA, PKIA, BCL9, DTX1, MAML3, GPR180, AATF, SLC38A7, SNORC, CLDN3, ADAM22, ZNF628, TMEM108, SYNPO, MYL12A, RCCD1, CCNQ, EPB41, GLRA2, DIP2C, CAMSAP2, KALRN, SNAPC2, TMEM176A, HEXB, INHBA, MPP3, CCDC88A, ZAR1, AACS, EDN2, GRAMD4, PLEKHA1, TEKT2, IMPA1, SCO1, RNF130, YPEL4, RNF144A, VMA21, DYDC2, RD3L, SERTAD3, PEPD, SNCAIP, RGS20, ROR2, SLC16A7, PTPRD, SHBG, TGIF2, CCN2, GRM8, ABHD11, RHBDL3, FAM110B, TMEM132E, HCN3, POU4F3, PYGL, C5AR1, FAM53B, SHROOM2, FXYD6-FXYD2, TMTC2, MED13L, HEATR6, ITGB5, GLMP, CLIP1, GDAP1, AFAP1, ST3GAL1, LINGO2, CES1, LRP10, RASGRP1, S100PBP, PGAP1, SMYD2, SNX27, CHD7, IL7, RASSF8, BCL2L12, PRKCQ, FRRS1L, RPH3A, RBM24, GPD2, GLCCI1, QPRT, GALNT10, SNX22, PARVG, TMOD2, CD300LB, MPPED1, GNB5, COMMD3, RUNDC3B, FZD9, EFNA2, SLITRK3, PRELID2, MAP4K5, TARS3, ADCY1, RHBDD2, MANEA, ARHGAP23, TIMM29, KIF1B, SLC24A2, CHDH, PTPN11, SLC10A4, SBSPON, ME3, CLCN5, ZXDC
Column: vdaf194_suppl_supplementary_tables_9.xlsx-Gr4_GRN-idents_gene2

Genes (115): POGZ, RBM24, CLCN5, IMPA1, RCCD1, SERTAD3, CLIP1, MPP3, TMEM176A, COMMD3, ST3GAL1, RHBDD2, FRRS1L, LRP10, IL7, ZNF628, RPH3A, S100PBP, RNF130, MANEA, CCDC88A, GRM8, PRKCQ, ZXDC, AFAP1, DTX1, SLC24A2, TDRKH, PGAP1, KLF16, RHBDL3, RUNDC3B, SLC10A4, BCL9, YPEL4, FAM110B, PLEKHA1, MPPED1, MED13L, RGS20, CES1, GPD2, HEXB, SNCAIP, MAP4K5, CHD7, SHBG, CD300LB, GDAP1, FAM168A, GRAMD4, POU4F3, SNX27, VMA21, SLC38A7, PTPN11, RASSF8, RD3L, CLDN3, SNAPC2, DYDC2, PEPD, TMTC2, EDN2, TMOD2, SNX22, RASGRP1, KIF1B, GLCCI1, PTPRD, INHBA, PARVG, TMEM132E, BCL2L12, SHROOM2, ROR2, GALNT10, DIP2C, SLC16A7, EFNA2, GPR180, SMYD2, CAMSAP2, GNB5, HEATR6, DNPEP, QPRT, PYGL, CHDH, FAM53B, ITGB5, GLRA2, HCN3, SLITRK3, KALRN, MYL12A, DACH1, RNF144A, AACS, FZD9, PRELID2, C5AR1, ZAR1, ADAM22, ADCY1, SYNPO, MAML3, TGIF2, GLMP, EPB41, TEKT2, ABHD11, SCO1, USP6NL, TMEM108
Column: vdaf194_suppl_supplementary_tables_9.xlsx-Gr4_GRN-Ensembl_Gene_stable_ID_gene2

Genes (118): IL7, C5AR1, GLCCI1, BCL2L12, SLC16A7, TMTC2, IMPA1, RASSF8, KALRN, COMMD3, QPRT, GRAMD4, PEPD, SCO1, CLCN5, MAP4K5, CD300LB, ZAR1, CHD7, AFAP1, MAML3, DIP2C, CAMSAP2, FAM110B, PRKCQ, ADCY1, GLMP, CES1, SLC24A2, SMYD2, INHBA, KIF1B, TMEM132E, RNF144A, GNB5, RHBDD2, FRRS1L, TGIF2, RUNDC3B, ST3GAL1, LRP10, DYDC2, SNAPC2, SNX27, GPR180, SHROOM2, SHBG, RNF130, TMEM108, CHDH, EFNA2, SERTAD3, SLC10A4, SNX22, RD3L, SYNPO, EDN2, POGZ, SLITRK3, RASGRP1, SNCAIP, VMA21, RHBDL3, RGS20, PLEKHA1, CCDC88A, DTX1, MPPED1, S100PBP, PRELID2, PGAP1, TDRKH, POU4F3, PYGL, TMOD2, HCN3, ADAM22, GPD2, EPB41, TEKT2, FAM168A, MPP3, CLIP1, ARHGAP23, RCCD1, TMEM176A, GALNT10, ITGB5, RPH3A, GLRA2, PARVG, DNPEP, ZXDC, PTPN11, BCL9, RBM24, SLC38A7, ROR2, GDAP1, AACS, HEATR6, FAM53B, FZD9, HEXB, CLDN3, USP6NL, MYL12A, ZNF628, AATF, PTPRD, ABHD11, MED13L, KLF16, GRM8, YPEL4, MANEA, ACACA, DACH1
Column: vdaf194_suppl_supplementary_tables_9.xlsx-Gr4_GRN-Gene_name_gene2; vdaf194_suppl_supplementary_tables_9.xlsx-Gr4_GRN-HGNC_ID_gene2

Paper: PMC12559851 (part 9 of 9)
